Source: Rummagene, which extracts columns of genes from supplementary tables. Genes are given as human symbols even where the study used another organism, and not in the table's order.

Genes (8): C5 C9 C3 C12orf57 C4A THY1 C2 BNC1
Column: jcdd-10-00376.nxml--Cell

Paper: PMC10531887
